Source: Rummagene, which extracts columns of genes from supplementary tables. Genes are given as human symbols even where the study used another organism, and not in the table's order.

Genes (10): IL10, IL17A, CSF2, CCL5, CCL2, IL2, IL6, IL4, IL5, IL3
Column: fpubh-01-00019.nxml--Unnamed_0
Caption: serum cytokine levels in six AAT+/+ mice and in four non-transgenic C57Bl/6 (control) mice **2**  Serum cytokine levels in AAT+/+ and C57Bl/6 control mice*CytokineIL-1αIL-1βIL-2IL-3IL-4IL-5IL-6IL-10IL-12IL-17MCP-1IFNγTNFαMIP-1αGMCSFRANTES

Paper: PMC3854847
